Gene lists read by software from the paper's tables and supplementary files (Rummagene). Names were converted to human gene symbols, whatever the organism studied; row order is not kept.

Genes (40): ACSL3, ACSL4, ACTA1, ALOX12B, ANKHD1, ATAD3A, C19orf67, CADM1, CCDC195, CCT6A, CKB, DDX17, EIF2AK2, ETFA, HLA-DOA, HNRNPK, HNRNPM, HNRNPR, HSP90AA1, HSPA5, HSPA9, LRRC63, MYLK, NBEA, PAPOLG, PC, PKM, PLPPR4, PLS3, POTEI, PRSS1, RBM10, SFPQ, SLC3A2, SPATA31H1, SYNCRIP, TUFM, UBB, UNG, VCP
Column: 41467_2025_58342_MOESM3_ESM.xlsx-Supplemental_table-Unnamed_3

Paper: PMC11976994
